Source: Rummagene, which extracts columns of genes from supplementary tables. Genes are given as human symbols even where the study used another organism, and not in the table's order.

Genes (179): ABCA8 ABHD5 ABLIM3 ACSBG2 ADIPOQ AFF3 ALPL ANAPC16 ANKFN1 AOAH APBB2 APOB AREL1 ARHGEF19 ARRDC2 ARSG ASCC2 ASIP ATF2 ATG13 ATP10A ATP1A2 ATP6V0A2 BICC1 BMERB1 BPIFB4 C1orf21 C6 CACNB2 CAMK2D CCDC68 CCN2 CDH2 CDH5 CLASP1 CLTB CMTM6 CNGB1 COPS8 CPAMD8 CPLX2 CRADD CSTPP1 CXCL1 CXCL17 CXCL5 CYB5A DCLK1 DCP2 DLC1 DMRTA1 DNAJB12 DSE DSEL DUSP23 DUSP6 EBF1 EFNA5 EPHX1 ETS1 FAT1 FER1L6 FHL2 FKBP5 FLRT2 FMO3 FNDC3B FOS FTO FXN GADD45G GFRA1 GPD1L GPR176 GSG1 HECW2 HIVEP3 HMGCLL1 IGF2BP2 IL1R1 ISM1 ITPRIPL2 KCNE4 KCNMB2 KIAA0825 KRT6A LATS2 LDAH LEPR LIPC LPP LRMDA MAP2K6 MARCHF10 MBNL2 MCF2L2 MIOS MMD MROH2B MROH9 MYOM1 NAPG NCAM2 NFIA NFX1 NIBAN1 NIN NMT1 NUP54 OSBPL5 OSBPL6 PARN PC PCSK5 PDE1C PDE7B PDE9A PDGFRL PDLIM5 PDZD2 PLEKHH2 PLXNA2 PMAIP1 POLR1A PRMT6 PRRX2 PTGER2 PTK2B RAB8B RAD51B RIMS1 RWDD4 SACS SAMHD1 SAP30BP SBF2 SCARA5 SDHD SEMA3C SIX6 SLC14A2 SLC44A3 SLC5A12 SLC8A1 SLC9A8 SLIT2 SLX9 SMIM23 SPAG9 SPATS2L SPEN SRSF8 SSH2 ST6GAL1 STK39 SULF1 SYN2 SYNE2 TACC1 TAFA5 TBXAS1 TDRD9 TG THADA TJP2 TMEM100 TMEM178A TMEM267 TRAF3IP2 TRIM71 VCL XRN1 ZBTB16 ZHX3 ZNF143 ZNF438 ZNF695 ZNF703 ZPLD1
Column: elife-40364-supp5.xlsx-PLZF_peaks_H3K27Ac_gain-Unnamed_10
Caption: approximately 18% of the 2,282 genomic sites binding PLZF, gained H3K27ac (≥ 2 fold, **Supplementary file 5**)  PLZF peaks-Expression of nearest transcript and H3K27ac changes

Genes (844): AACS AADACL4 ABCA1 ABCC1 ABCC12 ABCC3 ABCC4 ABHD2 ABL1 ABLIM2 ACBD6 ACKR3 ACTL8 ACTN1 ACTN4 ADAM9 ADCY9 ADD3 ADGRA2 ADORA2B ADSS2 AFAP1 AFDN AFF1 AGBL4 AHNAK AICDA AIMP2 AK5 AKAP13 AKAP6 AKR1C3 ALCAM ALDH8A1 ALK AMOTL1 AMOTL2 AMPD3 ANGPTL4 ANK2 ANKFY1 ANKRD1 ANKRD28 ANKRD33 ANKRD44 ANKRD50 ANTXR1 ANTXR2 ANXA11 ANXA2 ANXA5 AOPEP AP1M1 AP1S1 AP3S2 APP APPBP2 ARHGAP24 ARHGAP26 ARHGAP32 ARHGAP42 ARHGEF3 ARID5B ARL15 ARMH3 ARSG ARVCF ASAP1 ASAP2 ASB5 ASIC1 ASXL2 ATF6B ATG4C ATG7 ATL3 ATOH8 ATOX1 ATP10A ATP2B4 ATP6V1A ATP8A1 ATP8B4 ATXN1 BACH2 BBS10 BBX BCAS3 BCKDHB BCL3 BDKRB2 BFSP1 BICC1 BMERB1 BMF BMP8A BMPER BNC1 BNC2 BORCS5 BRCA1 BTG1 BTG2 C11orf86 C18orf63 C1GALT1 C1orf141 C1orf146 C8orf34 CABLES1 CACNA1C CALD1 CAMK2D CAMTA1 CAPN2 CAPSL CAPZB CARS2 CATSPERG CAV2 CAVIN1 CAVIN3 CBFB CBLB CCBE1 CCDC62 CCDC80 CCKAR CCL20 CCNY CCR7 CD200R1L CD28 CD36 CD9 CDC14A CDC14B CDC42EP3 CDC42EP4 CDH5 CDIPT CDK17 CDK5RAP2 CDKAL1 CEP120 CEP152 CHD9 CHEK2 CHIC2 CHST11 CHST3 CHSY1 CIC CILK1 CKAP4 CLDN20 CLEC16A CLIC5 CLIP1 CLIP2 CLN3 CLSTN1 CLTCL1 CMKLR1 CMTM7 CNKSR3 CNTN3 CNTNAP2 CNTNAP5 CNTRL COA1 COL15A1 COL1A2 COL25A1 COL28A1 COL4A2 COL6A3 COLEC12 COLGALT2 COMMD1 CORO2B CORT CP CPA4 CPPED1 CPXM2 CRADD CREB1 CRISPLD1 CRISPLD2 CRTC3 CRY2 CRYL1 CSGALNACT1 CSRNP1 CTNNA1 CTNNAL1 CTNNB1 CTPS1 CTSC CUBN CUEDC1 CWC15 CYP7B1 DAAM2 DBN1 DCLK1 DCN DCUN1D4 DDAH1 DDHD1 DENND2B DHRS3 DHRS7B DIAPH1 DICER1 DKK3 DNAAF1 DNAJB1 DOCK10 DOCK3 DOCK4 DPYD DPYSL3 DST DSTYK DUSP1 DUSP6 DYNC2I1 EBF1 EBF2 ECM2 ECRG4 EEPD1 EFCAB10 EFEMP1 EFNA5 EHD1 EIF2B2 EIF3E EIF4EBP1 ELK3 ELL EMC3 EMC4 EMILIN2 EN1 ENAH ENC1 ENPP2 EPAS1 EPB41L2 EPCIP EPG5 EPHA3 ERC1 ERP44 ERRFI1 ESR1 ESRRG ETS1 ETV1 ETV7 EVL EXD2 EXT1 EYA2 F2RL1 FAAP20 FAM193B FAM20A FAP FAT4 FBH1 FER1L6 FHDC1 FHIP1B FHIT FHL2 FIBIN FILIP1L FKBPL FKRP FLNB FLRT2 FLT1 FLVCR2 FMNL2 FNBP1 FNDC1 FNDC3B FNIP2 FOSL2 FOXI1 FOXN3 FOXP1 FRMD4A FSIP1 FYN FZD6 GAS6 GAS7 GASK1B GATA2 GBA3 GBE1 GDF5 GLI3 GMDS GMPS GNAQ GOLM2 GPR87 GRAMD1C GRB14 GRIA1 GSG1 HCK HDAC4 HDAC9 HEG1 HERC3 HEXA HHAT HIBCH HIPK2 HMG20B HMOX1 HNMT HNRNPA1L3 HOXB1 HPCAL1 HRH1 HSBP1 HSP90AB1 HSPG2 HTRA1 IFIT3 IFT81 IGF1R IGF2BP2 IL16 IL17D IL1RAP IL31RA ILDR1 IMPA2 INA INKA2 INO80C INSIG2 IPMK IQGAP1 IRF2BP2 IRS1 ITGA8 ITGB5 ITGBL1 ITPRIP IWS1 JUN KANK1 KANK2 KCNE4 KCNJ15 KCNK2 KCNMA1 KCNQ1 KCTD10 KCTD3 KDM1B KIAA1671 KICS2 KIF2A KLF17 KLF7 KLHL28 KLHL42 KRT39 KRT81 KSR2 KTN1 LACTB LAMA2 LAMB1 LAMC1 LAMC2 LARGE1 LARP6 LDHA LEP LETM2 LGALS3 LHFPL6 LHFPL7 LIMA1 LIPC LMBRD1 LNX2 LOX LOXL4 LPAR1 LPIN2 LPP LRMDA LRRC4C LRRC59 LTBP1 LTBP2 LY6G5C LYRM1 LYST M1AP MACC1 MAGI1 MALRD1 MAN1C1 MAP2 MAP2K2 MAP3K20 MAP3K7CL MAP4K4 MAPK10 MARCHF2 MARVELD2 MAST4 MAT2B MBD2 MCU MDFIC ME3 MED13L MED15 METAP1 METTL27 MFSD2A MGAT5 MGLL MKX MLLT1 MMADHC MMP19 MMP2 MMP28 MOCS1 MPP7 MRPL13 MRPS22 MRTFA MT2A MTCL1 MTHFD2 MTHFD2L MYCBP2 MYH3 MYLK MYO10 MYO18B MYO1H MYO7B MYRIP NAALADL2 NALCN NAV1 NAV2 NAV3 NBAS NCALD NCOA3 NCOR2 NDST1 NET1 NFATC1 NFATC2 NFIA NFX1 NFYB NGFR NHSL1 NIBAN2 NINJ2 NMNAT2 NNMT NOA1 NPR3 NR2F1 NREP NRP1 NRP2 NSMCE1 NT5DC4 NT5E NTM NUAK1 NUFIP1 NUP160 NWD1 OAS1 OAT OBSCN ODAD3 OLFML2A OLFML2B OMD OPTC OR6Q1 OSBPL10 OXNAD1 P3H2 P4HA1 PALLD PALM2AKAP2 PAPSS1 PARD3B PARVB PAX6 PAX8 PBX4 PCID2 PCSK7 PDE1C PDE4B PDE9A PDGFRA PDLIM5 PDP2 PFDN4 PFKP PGD PGS1 PHC2 PHF20 PICALM PIEZO2 PIGC PIGL PIGN PIGP PIK3C3 PIM1 PITPNB PITPNM2 PKD2 PLA2G4A PLAU PLCB4 PLCE1 PLEKHA2 PLEKHA6 PLEKHF1 PLIN3 PLSCR4 PLXNA2 PMFBP1 POLD4 POLR3H PPARG PPFIBP2 PPM1H PPM1L PPP1R12B PPP1R1C PPP1R7 PPP3CA PRAG1 PRDM1 PRDM11 PRDM2 PRICKLE2 PRIM2 PRIMPOL PRKCA PRKCE PRKCH PRKD1 PRLR PRR5L PRUNE2 PSAP PSMA5 PSMB6 PTDSS1 PTGIS PTPRJ PURA PVALB PWWP2A PXDN PXN QPCT QTGAL RAB8B RAD23B RAD51B RAI14 RALB RALGPS1 RANBP9 RAPGEF1 RAPGEF4 RARA RARRES1 RASAL2 RASGEF1B RASSF4 RBMS1 RBMS3 RCAN1 RCAN2 RERE RET RFC2 RFX8 RGL1 RGS20 RIC1 RILPL2 RIN1 RIN3 ROR1 RPGRIP1L RPL3 RPLP0 RPRD1B RPS10 RSPO2 RTKN2 RUBCNL RUNX1 RUNX2 RWDD4 RXRA RYBP S100A10 S100B S1PR1 SACS SAMD15 SASH1 SBF2 SBNO2 SCAF8 SCARA5 SCARB1 SCLT1 SDK2 SEC31A SEMA3C SEMA6D SERPINB12 SERPINB7 SERPINE1 SESN3 SETBP1 SETD4 SF1 SF3B3 SGCD SGIP1 SGK2 SGMS2 SH2D4A SH3BP4 SH3PXD2A SH3TC2 SHISAL2A SHROOM3 SIGLEC15 SIRPA SKAP2 SLA SLC12A2 SLC14A2 SLC16A7 SLC22A23 SLC25A26 SLC25A37 SLC28A1 SLC28A3 SLC8A1 SLCO3A1 SLF2 SLFN5 SLX4IP SLX9 SMAD3 SMAD6 SMIM3 SMIM43 SMNDC1 SMURF2 SMYD3 SNUPN SNX33 SNX6 SNX9 SOCS3 SORBS2 SORL1 SORT1 SPARC SPATA9 SPINK2 SQOR SRFBP1 SRGN SRPK2 SSBP4 SSH1 SSH2 SSX2IP STAC STARD7 STAT6 STEAP3 STIM1 STK32C STK38L STK40 STON2 STXBP6 SUB1 SUGCT SUSD1 SVIL SYN2 SYNE1 SYNJ2 TANC1 TANC2 TBC1D16 TBC1D4 TBX3 TCF4 TCF7L1 TCTN2 TEK TENM4 TEX44 TGFB2 TGFBI TGFBR2 TGIF1 THEM4 TIMP2 TIPE3 TLN2 TM4SF20 TMBIM1 TMEFF1 TMEM131 TMEM170B TMEM219 TMEM232 TMEM245 TNFRSF19 TNFRSF1A TNFRSF8 TNFSF15 TNFSF8 TNIK TNIP1 TNS1 TNS3 TOM1L2 TOX2 TP63 TPCN1 TPD52 TPST1 TRAFD1 TRAM2 TRIB2 TRIM55 TRIM62 TRPC6 TRPS1 TSC22D1 TSPAN15 TSPAN18 TTC28 TTC7A UBAP1 UBAP2 UBE2E2 UBE2G1 UBE3A UBXN6 UCHL5 ULK4 UNG UQCC1 USP40 UTP3 VAC14 VASP VCL VEGFC VEPH1 VGLL3 VGLL4 VMP1 VPS13D VPS53 WASF3 WBP1L WDFY2 WDHD1 WDR1 WDR27 WDR89 WEE1 WWOX XPNPEP1 XPO6 XYLT1 YAP1 YPEL2 YWHAE YWHAZ ZBTB20 ZBTB7A ZC3H3 ZCCHC24 ZCWPW2 ZDHHC7 ZEB2 ZFAND5 ZFP36 ZFP64 ZMAT5 ZNF281 ZNF3 ZNF365 ZNF366 ZNF385D ZNF438 ZNF444 ZNF471 ZNF474 ZNF516 ZNHIT6 ZPLD1 ZSCAN30
Column: elife-40364-supp5.xlsx-PLZF_peaks_H3K27Ac_unchanged-Unnamed_10
Caption: approximately 18% of the 2,282 genomic sites binding PLZF, gained H3K27ac (≥ 2 fold, **Supplementary file 5**)  PLZF peaks-Expression of nearest transcript and H3K27ac changes

Genes (794): A2M ABCA1 ABCA6 ABCA8 ABCC3 ABLIM1 ABLIM3 ACAN ACKR1 ACSL1 ACTC1 ADAM12 ADAM19 ADAMTS1 ADAMTS12 ADAMTS5 ADAMTS6 ADAMTS9 ADAMTSL1 ADARB1 ADCY3 ADCY4 ADGRG2 ADGRL4 ADH1B ADSS1 AFAP1L1 AFF3 AGT AGTR1 AHRR AK5 AKAP19 AKR1C1 AKR1C2 AKR1C3 ALDH1A3 ALDH6A1 ALDOC ALPK2 AMIGO2 ANGPT1 ANGPTL1 ANGPTL4 ANKRD1 ANKRD35 ANKRD37 ANLN ANOS1 ANTXR2 ANXA3 AOX1 APCDD1 APCDD1L APOB APOBEC3B APOD ARG2 ARHGDIA ARHGEF19 ARHGEF2 ARHGEF28 ARL4C ARMC8 ARNT2 ARRDC2 ARRDC3 ARRDC4 ARSI ART3 ASNS ASPHD2 ASPN ATOH8 ATP13A3 ATP6V0A2 ATP8B1 AXIN2 B3GALT2 B3GNT5 BAALC BACH1 BAMBI BCAT1 BDKRB1 BDKRB2 BDNF BEND5 BEX1 BEX4 BLM BMP6 BST1 C11orf87 C1R C1orf21 C3 C5 C7 CA12 CA2 CACNB2 CADM1 CADM3 CALCOCO2 CAMK2N1 CARD10 CBLB CBS CCDC3 CCDC68 CCDC69 CCKAR CCL13 CCL2 CCL20 CCN5 CCND3 CD14 CD200 CD24 CD44 CD82 CDC6 CDCP1 CDH13 CDH2 CDH6 CDK15 CDKN1C CDKN2B CDO1 CEBPD CEBPG CELF2 CELSR1 CEMIP CENPV CFD CFH CFHR2 CFI CFLAR CGNL1 CHAC1 CHI3L1 CHRDL1 CHST2 CHST7 CIDEC CILP2 CITED2 CKB CLCN4 CLDN11 CLEC2B CLEC3B CLIC3 CMKLR1 CMTM8 CNN1 CNTN3 COL10A1 COL11A1 COL12A1 COL14A1 COL15A1 COL21A1 COL3A1 COL4A4 COL4A5 COL5A3 COL6A1 COL6A2 COL7A1 COL8A1 COL8A2 COLEC12 COLGALT2 COMP CORIN COTL1 COXFA4L2 COXFA4L3 CPA4 CPAMD8 CPE CPEB1 CPM CRABP2 CREB5 CRISPLD2 CRLF1 CSGALNACT1 CSPG4 CSTA CTH CTNNA1 CTNNB1 CTSK CTTN CXCL1 CXCL12 CXCL16 CXCL6 CXCL8 CYP27C1 DACT1 DCBLD2 DCLK1 DCN DDAH1 DDIT4L DLC1 DLX2 DMPK DNAJC12 DNAJC3 DNAJC6 DOK5 DPP4 DPT DPYSL3 DRAM1 DSEL DTL DUSP1 DUSP2 DUSP23 DUSP4 DUSP6 E2F7 ECM2 ECRG4 EDN1 EFHD1 EFNB2 EGR1 EGR2 ELFN1 ELN EMB EMP1 ENC1 ENDOD1 ENOX1 ENPP4 ENPP5 EPB41L4B EPHA3 EPHA5 EPHB6 EPHX1 ERMN ESM1 ETV1 EVA1A EVA1C EVI2A EVI2B EXOSC6 EXT1 EYA1 F2RL2 FABP3 FABP5 FAIM FAM107A FAM20A FBLIM1 FBLN1 FBLN2 FBLN5 FBN2 FBXL20 FCRLB FGD4 FGF2 FGF5 FGF7 FHOD3 FIBIN FILIP1L FKBP5 FLG FLNB FLNC FMN2 FMO3 FMOD FNDC1 FOS FOSL2 FOXD1 FOXO1 FOXP1 FOXQ1 FPR1 FRMD4B FRMD5 FRMD6 FRZB FST FZD4 FZD5 G0S2 GALM GALNT12 GALNT15 GAP43 GAS1 GAS7 GATA6 GCHFR GDF5 GEM GGT5 GK5 GLIPR1 GLUL GMPR GPD1L GPM6B GPNMB GPR68 GPRC5A GREM1 GREM2 GTPBP2 HAPLN1 HAS3 HCK HECW2 HEG1 HHIP HIF3A HINT3 HIPK2 HIVEP3 HMCN1 HMOX1 HOPX HOXA3 HP HRH1 HSD11B1 HSPA2 HSPB7 HYI ID1 ID2 ID3 ID4 IER3 IFI30 IFI44L IFIT3 IFITM1 IGF1 IGF1R IGFBP2 IGFBP3 IGFBP5 IGSF3 IKZF2 IL11 IL1R1 IL1R2 IL26 IL27RA IL6 IL7R IMPA2 INHBA INHBB INHBE INKA2 INMT INSIG1 IRAG1 IRS2 ISM1 ITGA10 ITGA2 ITGA6 ITGB5 ITGBL1 ITIH5 JADE2 JUN KAZALD1 KCNB1 KCND3 KCNE4 KCNJ15 KCNK15 KCNK6 KCNMA1 KCNN4 KCNQ5 KCTD16 KIAA0040 KIF18A KIF23 KIRREL3 KIT KLF15 KLF5 KLHL13 KLHL24 KLHL29 KLHL5 KNL1 KRT16 KRT18 KRT19 KRT33A KRT34 KRT7 KRT81 KRTAP1-1 KRTAP1-3 KRTAP1-5 LACC1 LAMA2 LAMA4 LARGE1 LARP6 LDB2 LDLRAD3 LEP LEPR LGR4 LIF LIFR LMCD1 LMNB1 LMO4 LNX1 LONP1 LOXL2 LPAR6 LPXN LRATD2 LRIG3 LRRC15 LRRC17 LRRC8B LRRN3 LRRN4CL LXN LY96 LYPD1 LYPD6 LYPD6B MAD2L1 MAN1C1 MAOA MAOB MAP2K6 MAP3K5 MAP3K7CL MARCKSL1 MATN2 MATN3 MBP MCM10 MCM5 MCM7 MCTP1 MEGF10 MEGF6 MEST MET MFAP4 MGARP MGP MKI67 MME MMP16 MMP19 MMP28 MOCOS MORF4L2 MOSPD1 MPPED2 MT1M MT1X MTHFD2 MXD1 MXRA5 MYO16 MYO1D MYOCD NANOS1 NAV2 NAV3 NCKAP5 NEBL NEGR1 NET1 NF2 NFIA NFKBIA NGF NHS NIBAN1 NID1 NID2 NKAIN2 NMT2 NOG NOX4 NPAS2 NPR3 NPY2R NR1D2 NR2F1 NREP NRG1 NSMF NTM NTN4 NTRK2 NXPH3 OCIAD2 OGN OLFML2A OMD OPCML OSBPL5 P4HB PAFAH1B3 PAG1 PAPPA PAPPA2 PCDH10 PCDH9 PCED1B PCK2 PCSK5 PDCD1LG2 PDE11A PDE1A PDE1C PDE4D PDGFD PDGFRL PDLIM5 PDPN PELO PER1 PER2 PF4 PHGDH PHKA1 PHLDA1 PHLDB2 PIEZO2 PIK3R1 PIP PKP1 PLA2R1 PLAU PLAUR PLD5 PLEKHF1 PLPP4 PLXNA2 PLXND1 PODXL POLDIP3 PPARG PPL PPP1R14A PPP1R15A PPTC7 PRAG1 PRDM1 PRELP PRICKLE2 PRKAR2B PROS1 PROSER2 PRR15 PSAT1 PSD3 PSG3 PSG5 PSG6 PSG9 PSPH PTGDS PTGER2 PTGER4 PTGFR PTGFRN PTGS1 PTGS2 PTK7 PTPRF PXK QPRT RAB11FIP1 RAB20 RAB27B RAB33A RAB3B RAC2 RAMP1 RANGAP1 RARRES1 RASD1 RASL11A RBM24 RBP1 REPS2 RERG REV3L RFLNA RGCC RGMA RGMB RGS2 RGS4 RGS7 RHOJ RIPOR3 RNF144A ROR1 RORA RSPO1 S100A2 S100A4 S1PR3 SAMD5 SAMHD1 SCARA5 SCD SCD5 SCG2 SCIN SCNN1A SCRG1 SCUBE3 SDC1 SELENBP1 SELENOP SEMA5A SERPINA3 SERPINB2 SERPINE1 SERPINF1 SERTAD4 SESN2 SFRP1 SFRP4 SH2D4A SH3RF3 SHANK2 SHB SHISA2 SHROOM3 SIGLEC15 SIX1 SLC12A8 SLC14A1 SLC16A4 SLC22A3 SLC26A6 SLC2A3 SLC38A4 SLC3A2 SLC40A1 SLC44A1 SLC46A3 SLC4A5 SLC4A7 SLC7A11 SLC7A2 SLC7A5 SLC8A1 SLIT3 SLPI SMAD9 SMARCD2 SMOC1 SMOC2 SMURF2 SMYD3 SNED1 SOBP SORBS1 SORT1 SOX11 SOX9 SPAG4 SPARCL1 SPC25 SPIDR SPOCD1 SPOCK1 SPON1 SPRY1 SPRY4 SRPX ST6GAL1 STAC STAT1 STAT4 STEAP4 STMN2 STON1 SULF2 SUSD2 SV2A SVEP1 SYBU SYNE1 SYNE2 SYNJ2 SYNPO2 SYT15 SYTL2 TACSTD2 TAF13 TASP1 TBC1D8 TCEAL4 TCEAL7 TENM2 TENT5B TFAP2A TFRC TGM2 THBS1 THRB TIMP4 TLE2 TLE3 TM4SF20 TMEFF1 TMEM100 TMEM131L TMEM164 TMEM178A TMEM200A TMEM204 TMEM268 TMT1A TMTC1 TNC TNFAIP6 TNFRSF21 TNS3 TOX2 TRAK1 TRIB3 TRIM6 TRNP1 TRPC4 TSC22D3 TSPAN13 TSPAN18 TSPAN8 TTK TUBB2B TXNIP UAP1L1 UCP2 UGCG UGP2 UPP1 VEGFA VEGFC VEPH1 VIT VLDLR VMO1 VSTM4 WARS1 WASF3 WDR1 WFDC1 WSB1 YPEL2 ZBTB16 ZEB1 ZFP36 ZFP36L1 ZMAT4 ZNF280B ZNF365 ZNF385D
Column: elife-40364-supp1.xlsx-Genes-differentially-regulated-Symbol
Caption: 2003. The time point chosen for our analyses was based on prior microarray analyses (**Supplementary file 1**)  Microarray-Genes-differentially regulated (Osteogenic differentiation induced Vs Naive)

Genes (376): A2M ABCA6 ABCA8 ABCC3 ABLIM3 ACAN ACKR1 ACSL1 ADAMTS9 ADARB1 ADCY3 ADGRG2 ADH1B ADSS1 AFAP1L1 AGTR1 AKR1C1 AKR1C2 AKR1C3 ALDH6A1 ALDOC ANGPT1 ANGPTL1 ANGPTL4 ANKRD35 AOX1 APCDD1 APOB APOD ARHGEF19 ARHGEF28 ARMC8 ARRDC2 ART3 ASPN ATP6V0A2 AXIN2 B3GALT2 B3GNT5 BMP6 C1R C1orf21 C3 C5 C7 CA2 CACNB2 CADM3 CALCOCO2 CAMK2N1 CCDC3 CCDC68 CCDC69 CCL13 CCL20 CCN5 CCND3 CD14 CD82 CDKN1C CDO1 CEBPD CFD CFH CFHR2 CFLAR CHST2 CHST7 CIDEC CILP2 CKB CLCN4 CLEC2B CLEC3B CMKLR1 CMTM8 CNTN3 COL10A1 COL11A1 COL12A1 COL15A1 COL21A1 COL3A1 COL4A4 COL4A5 COL5A3 COL6A2 COL7A1 COL8A1 COL8A2 COLGALT2 COMP CORIN COXFA4L2 CPAMD8 CPM CRISPLD2 CRLF1 CSGALNACT1 CSPG4 CTNNB1 CTSK CXCL1 CXCL16 CXCL6 CXCL8 DCN DDIT4L DMPK DNAJC6 DPT DSEL DUSP1 DUSP23 DUSP4 DUSP6 ECM2 ECRG4 EFHD1 EFNB2 EGR1 EGR2 ELN EMP1 ENDOD1 ENPP4 ENPP5 EPHA3 EPHB6 EPHX1 ETV1 EVA1C EVI2B EYA1 FAIM FAM107A FBLN1 FBLN2 FBLN5 FBN2 FGD4 FGF7 FIBIN FKBP5 FMO3 FMOD FOS FOXO1 FPR1 FRMD4B FRZB FZD4 FZD5 GALNT15 GAS1 GAS7 GCHFR GEM GGT5 GK5 GLUL GMPR GPD1L GPM6B HCK HIF3A HIPK2 HIVEP3 HOPX HP HRH1 HSD11B1 IFI44L IFITM1 IGFBP2 IGFBP5 IGSF3 IKZF2 IL1R1 IL1R2 IL27RA IMPA2 INHBB INMT INSIG1 IRAG1 IRS2 ISM1 ITGA10 ITGB5 ITGBL1 JADE2 KAZALD1 KCNB1 KCNE4 KCNJ15 KCNK15 KCNK6 KIAA0040 KLF15 KLF5 KLHL29 LAMA2 LDLRAD3 LEP LEPR LIFR LMCD1 LNX1 LPAR6 LRIG3 LRRC8B MAN1C1 MAOA MAOB MAP2K6 MAP3K5 MATN3 MCTP1 MEGF10 MFAP4 MGP MME MMP19 MMP28 MORF4L2 MT1M MT1X MYO16 MYO1D NANOS1 NAV2 NEBL NEGR1 NFIA NFKBIA NID1 NID2 NKAIN2 NOG NOX4 NPAS2 NPR3 NPY2R NR2F1 NSMF NTRK2 OGN OLFML2A OMD OSBPL5 PAG1 PCDH9 PCSK5 PDE1A PDE4D PDGFD PDGFRL PELO PER1 PF4 PHKA1 PIK3R1 PIP PLA2R1 PLXNA2 PLXND1 PPARG PPL PPP1R14A PPTC7 PRELP PRICKLE2 PRKAR2B PROS1 PROSER2 PRR15 PTGDS PTGER2 PTGER4 PTGFR PTGS1 RAB11FIP1 RAMP1 RASD1 REPS2 RERG REV3L RGCC RGMA RGS2 RIPOR3 RNF144A RORA RSPO1 S100A4 S1PR3 SAMD5 SAMHD1 SCARA5 SCD5 SCG2 SCNN1A SELENBP1 SELENOP SERPINA3 SERPINF1 SERTAD4 SFRP1 SH3RF3 SIX1 SLC26A6 SLC38A4 SLC40A1 SLC44A1 SLC46A3 SLC7A2 SLIT3 SLPI SMARCD2 SMOC1 SMOC2 SNED1 SORBS1 SORT1 SPARCL1 SPIDR SPON1 SPRY1 SPRY4 SRPX ST6GAL1 STEAP4 STMN2 STON1 SUSD2 SVEP1 SYNE2 TACSTD2 TASP1 TBC1D8 TCEAL4 TENT5B THBS1 THRB TIMP4 TLE2 TM4SF20 TMEM100 TMEM164 TMEM178A TMEM204 TMT1A TMTC1 TNFAIP6 TNFRSF21 TNS3 TRNP1 TSC22D3 TSPAN18 TSPAN8 TUBB2B UCP2 UGP2 UPP1 VIT VMO1 WASF3 WFDC1 WSB1 YPEL2 ZBTB16 ZEB1 ZFP36 ZFP36L1 ZNF385D
Column: elife-40364-supp1.xlsx-10days_Up_1_5fold-Symbol
Caption: 2003. The time point chosen for our analyses was based on prior microarray analyses (**Supplementary file 1**)  Microarray-Genes-differentially regulated (Osteogenic differentiation induced Vs Naive)

Genes (377): ABCA1 ABLIM1 ACTC1 ADAM12 ADAM19 ADAMTS1 ADAMTS12 ADAMTS5 ADAMTS6 ADAMTSL1 ADCY4 ADGRL4 AFF3 AGT AHRR AK5 AKAP19 ALDH1A3 ALPK2 AMIGO2 ANKRD37 ANOS1 ANTXR2 ANXA3 APCDD1L APOBEC3B ARG2 ARHGDIA ARHGEF2 ARL4C ARNT2 ARRDC3 ARRDC4 ARSI ASNS ASPHD2 ATOH8 ATP13A3 ATP8B1 BAALC BACH1 BAMBI BCAT1 BDKRB1 BDKRB2 BDNF BEX1 BEX4 BLM BST1 C11orf87 CA12 CADM1 CARD10 CBLB CBS CCKAR CD200 CD44 CDC6 CDCP1 CDH13 CDH2 CDH6 CDK15 CDKN2B CEBPG CELF2 CELSR1 CEMIP CENPV CFI CGNL1 CHAC1 CHI3L1 CITED2 CLDN11 CLIC3 CNN1 COL12A1 COL14A1 COL6A1 COLEC12 COTL1 COXFA4L3 CPA4 CPE CPEB1 CREB5 CTH CTNNA1 CTTN CXCL12 CYP27C1 DACT1 DCBLD2 DCLK1 DDAH1 DLC1 DLX2 DNAJC3 DOK5 DPP4 DPYSL3 DRAM1 DTL DUSP2 E2F7 ELFN1 EMB ENC1 ENOX1 EPB41L4B EPHA5 ERMN ESM1 EVA1A EXOSC6 EXT1 F2RL2 FABP3 FABP5 FBLIM1 FBXL20 FCRLB FGF2 FGF5 FHOD3 FILIP1L FLG FLNB FLNC FMN2 FNDC1 FOSL2 FOXD1 FOXP1 FRMD5 FRMD6 FST GALM GALNT12 GAP43 GATA6 GDF5 GLIPR1 GPR68 GPRC5A GREM1 GREM2 GTPBP2 HAPLN1 HAS3 HECW2 HEG1 HINT3 HMCN1 HMOX1 HOXA3 HSPB7 HYI ID1 ID2 ID3 ID4 IER3 IFI30 IFIT3 IGF1R IGFBP3 IL11 IL26 IL6 IL7R INHBA INHBE INKA2 ITGA2 ITGA6 ITIH5 JUN KCND3 KCNMA1 KCNN4 KCNQ5 KCTD16 KIF18A KIF23 KIRREL3 KIT KLHL13 KLHL5 KRT18 KRT19 KRT33A KRT34 KRT7 KRT81 KRTAP1-1 KRTAP1-3 KRTAP1-5 LACC1 LAMA4 LARGE1 LARP6 LDB2 LGR4 LIF LMNB1 LMO4 LONP1 LOXL2 LPXN LRATD2 LRRN3 LRRN4CL LXN LY96 LYPD1 LYPD6 LYPD6B MAD2L1 MAP3K7CL MARCKSL1 MATN2 MBP MCM10 MCM5 MCM7 MEGF6 MEST MET MGARP MKI67 MMP16 MOCOS MOSPD1 MPPED2 MTHFD2 MXD1 MYOCD NAV3 NCKAP5 NET1 NF2 NGF NHS NIBAN1 NMT2 NR1D2 NREP NRG1 NTM NTN4 OCIAD2 OPCML P4HB PAFAH1B3 PAPPA PAPPA2 PCDH10 PCED1B PCK2 PDCD1LG2 PDE11A PDE1C PDLIM5 PDPN PER2 PHGDH PHLDA1 PHLDB2 PIEZO2 PKP1 PLAUR PLD5 PLPP4 PODXL POLDIP3 PPP1R15A PRAG1 PRDM1 PSAT1 PSD3 PSG3 PSG5 PSG6 PSG9 PSPH PTGFRN PTK7 PTPRF PXK QPRT RAB33A RAB3B RAC2 RANGAP1 RARRES1 RBM24 RBP1 RFLNA RGMB RGS4 RGS7 RHOJ ROR1 S100A2 SCD SCIN SCRG1 SCUBE3 SDC1 SEMA5A SERPINB2 SERPINE1 SESN2 SFRP4 SH2D4A SHB SHISA2 SIGLEC15 SLC12A8 SLC14A1 SLC16A4 SLC22A3 SLC3A2 SLC4A5 SLC4A7 SLC7A11 SLC7A5 SLC8A1 SMURF2 SMYD3 SOX11 SOX9 SPC25 SPOCD1 SPOCK1 STAC STAT1 STAT4 SV2A SYBU SYNE1 SYNJ2 SYNPO2 SYT15 SYTL2 TAF13 TCEAL7 TENM2 TFAP2A TFRC TGM2 TLE3 TMEFF1 TMEM131L TMEM200A TMEM268 TOX2 TRAK1 TRIB3 TRIM6 TRPC4 TSPAN13 TXNIP UGCG VEGFA VEGFC VEPH1 VLDLR VSTM4 WARS1 WDR1 ZMAT4 ZNF280B
Column: elife-40364-supp1.xlsx-10days_down_1_5_fold-Symbol
Caption: 2003. The time point chosen for our analyses was based on prior microarray analyses (**Supplementary file 1**)  Microarray-Genes-differentially regulated (Osteogenic differentiation induced Vs Naive)

Genes (345): A2M ABCA6 ABCA8 ABCC3 ABLIM3 ACAN ACKR1 ACSL1 ACTC1 ADAMTS9 ADARB1 ADCY3 ADGRG2 ADH1B AFAP1L1 AGTR1 AKR1C1 AKR1C2 AKR1C3 ALDH6A1 ANGPT1 ANGPTL1 ANGPTL4 ANKRD35 ANLN AOX1 APCDD1 APOB APOBEC3B APOD ARHGEF19 ARMC8 ARRDC2 ART3 ASPN ATP6V0A2 AXIN2 B3GALT2 B3GNT5 BLM BMP6 C1R C1orf21 C3 C5 CA2 CACNB2 CADM3 CALCOCO2 CAMK2N1 CCDC3 CCDC68 CCDC69 CCL13 CCL2 CCND3 CD14 CD82 CDKN1C CDO1 CEBPD CFD CFH CFHR2 CFLAR CHRDL1 CHST2 CHST7 CIDEC CILP2 CKB CLEC3B CMKLR1 CMTM8 CNTN3 COL11A1 COL12A1 COL21A1 COL3A1 COL4A4 COL4A5 COL5A3 COL7A1 COL8A1 COLGALT2 COMP CORIN CPM CRISPLD2 CRLF1 CSGALNACT1 CSPG4 CTNNB1 CXCL1 CXCL16 CXCL6 CXCL8 DCN DDIT4L DMPK DNAJC6 DPT DSEL DUSP1 DUSP23 ECM2 ECRG4 EFHD1 EFNB2 ELN EMP1 ENDOD1 ENPP4 ENPP5 EPHB6 EPHX1 EVA1C EYA1 FAIM FAM107A FAM20A FBLN1 FBLN2 FBLN5 FBN2 FGD4 FGF7 FIBIN FKBP5 FMO3 FMOD FOS FOXO1 FPR1 FRMD4B FRZB FZD4 FZD5 GALNT15 GAS1 GCHFR GGT5 GK5 GLUL GMPR GPD1L GPM6B HCK HHIP HIF3A HIPK2 HIVEP3 HOPX HP HSPA2 IFI44L IFITM1 IGF1 IGFBP2 IKZF2 IL1R1 IL1R2 IL27RA IMPA2 INMT INSIG1 IRAG1 IRS2 ISM1 ITGA10 ITGBL1 JADE2 KAZALD1 KCNB1 KCNE4 KCNK6 KIAA0040 KLF15 KLF5 KLHL29 KNL1 LAMA2 LDLRAD3 LEP LEPR LIFR LMCD1 LMNB1 LNX1 LPAR6 LRIG3 LRRC8B MAD2L1 MAN1C1 MAOA MAOB MAP2K6 MAP3K5 MATN3 MFAP4 MGP MKI67 MME MMP19 MMP28 MORF4L2 MT1M MT1X MYO16 MYO1D NAV2 NEGR1 NFIA NFKBIA NID1 NID2 NKAIN2 NOG NPAS2 NPR3 NPY2R NR2F1 NSMF NTRK2 OGN OLFML2A OMD OSBPL5 PAG1 PCDH9 PCSK5 PDE1A PDE4D PDGFD PDGFRL PELO PER1 PF4 PHKA1 PIK3R1 PLA2R1 PLXNA2 PLXND1 PPARG PPL PPP1R14A PPTC7 PRELP PRICKLE2 PRKAR2B PROS1 PROSER2 PRR15 PTGER2 PTGER4 PTGFR PTGS1 RAB11FIP1 RAMP1 RASD1 REPS2 RERG REV3L RGCC RGMA RGS2 RIPOR3 RNF144A RSPO1 S100A4 S1PR3 SAMD5 SAMHD1 SCD5 SCG2 SCNN1A SELENBP1 SELENOP SERPINA3 SERPINF1 SFRP1 SH3RF3 SHANK2 SIX1 SLC26A6 SLC38A4 SLC40A1 SLC44A1 SLC46A3 SLC7A2 SLPI SMARCD2 SMOC1 SMOC2 SNED1 SORBS1 SORT1 SPC25 SPIDR SPON1 SPRY1 SPRY4 SRPX ST6GAL1 STEAP4 STMN2 STON1 SUSD2 SVEP1 SYNE2 TACSTD2 TASP1 TBC1D8 TCEAL4 TENT5B THBS1 THRB TIMP4 TLE2 TM4SF20 TMEM100 TMEM164 TMEM178A TMEM204 TMT1A TMTC1 TNFRSF21 TNS3 TRNP1 TSC22D3 TSPAN18 TTK TUBB2B UCP2 UGP2 VIT VMO1 WASF3 WFDC1 WSB1 YPEL2 ZBTB16 ZEB1 ZFP36 ZNF385D
Column: elife-40364-supp1.xlsx-5days_Up_1_5fold-Symbol
Caption: 2003. The time point chosen for our analyses was based on prior microarray analyses (**Supplementary file 1**)  Microarray-Genes-differentially regulated (Osteogenic differentiation induced Vs Naive)

Genes (307): A2M ABCA8 ABCC3 ABLIM3 ACAN ACTC1 ADAMTS9 ADARB1 ADCY3 ADGRG2 ADH1B AFAP1L1 AGTR1 AKAP19 ALDH6A1 ANGPT1 ANGPTL1 ANGPTL4 ANKRD1 ANKRD35 ANLN AOX1 APCDD1 APOB APOBEC3B APOD ARHGEF19 ARMC8 ARRDC2 ART3 ATOH8 ATP6V0A2 AXIN2 B3GALT2 B3GNT5 BAMBI BLM BMP6 C11orf87 C1orf21 C3 C5 CA2 CADM3 CALCOCO2 CAMK2N1 CCDC68 CCDC69 CCND3 CD24 CD82 CDKN1C CEBPD CENPV CFD CFHR2 CFLAR CHST2 CHST7 CIDEC CKB CLIC3 CMTM8 CNTN3 COL11A1 COL12A1 COL4A4 COL4A5 COL7A1 COL8A1 COLGALT2 COMP CORIN CPM CRISPLD2 CRLF1 CSPG4 CTNNB1 CXCL1 CXCL16 CXCL8 DCN DDAH1 DMPK DNAJC6 DPT DSEL DTL DUSP1 DUSP23 EDN1 EFHD1 EFNB2 ELN EMP1 ENDOD1 ENPP4 EPB41L4B EPHX1 EVA1C FAIM FAM107A FBLN1 FBLN5 FBN2 FGD4 FGF7 FKBP5 FMO3 FOS FOXO1 FPR1 FRMD4B FRZB FZD4 FZD5 GALNT15 GAS1 GCHFR GGT5 GK5 GLUL GMPR GPD1L GPM6B HAS3 HHIP HIPK2 HIVEP3 HOPX HSPA2 HSPB7 ID1 ID3 ID4 IGF1R IGFBP2 IKZF2 IL1R1 IL27RA IL7R IMPA2 INMT IRAG1 IRS2 ISM1 ITGA10 ITGBL1 JADE2 KAZALD1 KCNB1 KCNK6 KIAA0040 KIF18A KIF23 KLF15 KLF5 KLHL29 KNL1 KRT7 LAMA2 LEP LEPR LMCD1 LMNB1 LPAR6 LRIG3 LRRN3 MAD2L1 MAOA MAOB MAP3K5 MATN3 MCM10 MCM5 MCM7 MCTP1 MKI67 MME MMP19 MMP28 MORF4L2 MT1M MT1X MYO16 MYO1D NAV2 NAV3 NEGR1 NFIA NFKBIA NID1 NID2 NKAIN2 NOG NPAS2 NPR3 NPY2R NR2F1 NSMF NXPH3 OLFML2A OMD OSBPL5 PCDH9 PCSK5 PDE4D PDGFD PDGFRL PDLIM5 PELO PER1 PF4 PIK3R1 PLXNA2 PLXND1 PPARG PPP1R14A PRELP PRICKLE2 PRKAR2B PROSER2 PRR15 PTGER2 PTGER4 PTGS1 PTGS2 RAB11FIP1 RAMP1 RANGAP1 RASD1 RASL11A RERG REV3L RGCC RGMA RGS2 ROR1 RSPO1 S1PR3 SAMD5 SAMHD1 SCD5 SCNN1A SCUBE3 SELENBP1 SELENOP SFRP1 SH3RF3 SHANK2 SHROOM3 SIX1 SLC26A6 SLC38A4 SLC44A1 SLC46A3 SLPI SMAD9 SMARCD2 SMOC1 SORBS1 SORT1 SPC25 SPIDR SPON1 SPRY1 SPRY4 ST6GAL1 STEAP4 STON1 SUSD2 SVEP1 SYNE1 SYNE2 SYNPO2 SYT15 TASP1 TBC1D8 TCEAL4 TENT5B THBS1 THRB TIMP4 TM4SF20 TMEM100 TMEM164 TMEM178A TMEM204 TMT1A TMTC1 TNFRSF21 TNS3 TRNP1 TSC22D3 TSPAN18 TTK UCP2 UGP2 VIT VMO1 WASF3 WDR1 WFDC1 YPEL2 ZBTB16 ZEB1 ZFP36
Column: elife-40364-supp1.xlsx-2_days_Up_1_5_fold-Symbol
Caption: 2003. The time point chosen for our analyses was based on prior microarray analyses (**Supplementary file 1**)  Microarray-Genes-differentially regulated (Osteogenic differentiation induced Vs Naive)

Paper: PMC6344081 (part 1 of 3)
